Source: Rummagene, which extracts columns of genes from supplementary tables. Genes are given as human symbols even where the study used another organism, and not in the table's order.

Genes (13): B2M, BTN2A2, HLA-A, HLA-B, HLA-C, HLA-DQA1, HLA-DRA, HLA-DRB5, HLA-G, NOTCH4, TAP1, TAPBP, TNF
Column: v1.xml-Table_2-Gene_symbol

Paper: PMC3686871
